Paper: PMC10792247
Source: Rummagene, which extracts columns of genes from supplementary tables. Genes are given as human symbols even where the study used another organism, and not in the table's order.

Column: mmc1.xlsx-Sheet1-Unnamed_1
Genes (11): G6PD GAPDH HDAC1 HDAC2 KAT8 LDHA LDHB PDK4 PDP1 PGD RPIA
